Paper: PMC10679490
Gene lists read by software from the paper's tables and supplementary files (Rummagene). Names were converted to human gene symbols, whatever the organism studied; row order is not kept.

Column: mmc1.xlsx-Sheet1-Unnamed_1
Caption: ScreeningData
Genes (801): ABRAXAS2 ABTB1 ABTB2 ABTB3 AIRE AMFR ANAPC1 ANAPC10 ANAPC11 ANAPC13 ANAPC2 ANAPC4 ANAPC5 ANAPC7 ANKIB1 AREL1 ARIH1 ARIH2 ARK2C ASB1 ASB11 ASB12 ASB13 ASB14 ASB15 ASB17 ASB4 ASB5 ASB6 ASB7 ASB8 ASB9 ASPSCR1 ATG12 ATG3 ATG7 ATXN3 ATXN3L AUP1 BABAM1 BABAM2 BACH1 BACH2 BAG1 BAP1 BARD1 BAZ1A BAZ1B BCL6 BCL6B BFAR BIRC2 BIRC3 BIRC6 BPTF BRAP BRCA1 BRCA2 BRCC3 BRWD1 BRWD3 BTBD1 BTBD10 BTBD16 BTBD2 BTBD3 BTBD6 BTBD7 BTBD8 BTBD9 BTRC CBL CBLB CBLC CBLL1 CBLL2 CCIN CCNB1IP1 CCNF CDC16 CDC20 CDC23 CDC26 CDC27 CDC34 CHD3 CHD4 CHD5 CHFR CISH CNOT4 COP1 COPS2 COPS3 COPS4 COPS5 COPS6 COPS7A COPS7B COPS8 CRBN CUL1 CUL2 CUL3 CUL4A CUL4B CUL5 CUL7 CUL9 CYLD DCAF1 DCAF10 DCAF11 DCAF12 DCAF13 DCAF15 DCAF4 DCAF5 DCAF6 DCAF7 DCUN1D1 DCUN1D2 DCUN1D3 DCUN1D4 DCUN1D5 DDA1 DDB1 DDB2 DET1 DIDO1 DPF1 DPF2 DTL DTX1 DTX3 DTX3L DTX4 DZIP3 ELOB ENC1 ERCC8 FANCL FAU FBH1 FBXL12 FBXL13 FBXL14 FBXL16 FBXL17 FBXL18 FBXL19 FBXL2 FBXL20 FBXL22 FBXL3 FBXL4 FBXL5 FBXL6 FBXL7 FBXO11 FBXO15 FBXO16 FBXO17 FBXO2 FBXO21 FBXO22 FBXO24 FBXO27 FBXO28 FBXO3 FBXO30 FBXO32 FBXO33 FBXO34 FBXO36 FBXO38 FBXO39 FBXO4 FBXO41 FBXO42 FBXO43 FBXO44 FBXO45 FBXO46 FBXO47 FBXO48 FBXO5 FBXO6 FBXO7 FBXO8 FBXO9 FBXW10 FBXW10B FBXW11 FBXW2 FBXW4 FBXW5 FBXW7 FBXW8 FBXW9 FEM1B FZR1 G2E3 GABARAPL1 GABARAPL2 GAN GMCL1 GMCL2 GPS1 GZF1 HACE1 HECTD1 HECTD2 HECTD3 HECTD4 HECW1 HECW2 HERC1 HERC2 HERC3 HERC4 HERC5 HERC6 HERPUD1 HERPUD2 HIC1 HIC2 HLTF HUWE1 IBTK IFNG IFT122 ING1 ING2 ING3 ING4 ING5 INTS12 IRF2BP1 IRF2BPL ISG15 ITCH IVNS1ABP JADE1 JOSD1 JOSD2 KAT6A KBTBD11 KBTBD12 KBTBD13 KBTBD2 KBTBD3 KBTBD4 KBTBD6 KBTBD7 KCTD10 KCTD13 KCTD17 KCTD2 KCTD3 KCTD5 KCTD6 KCTD9 KDM1B KDM2A KDM2B KDM5C KDM5D KDM7A KEAP1 KLHL1 KLHL10 KLHL11 KLHL12 KLHL13 KLHL14 KLHL15 KLHL17 KLHL18 KLHL2 KLHL20 KLHL21 KLHL22 KLHL24 KLHL25 KLHL26 KLHL27 KLHL28 KLHL3 KLHL30 KLHL32 KLHL36 KLHL38 KLHL4 KLHL40 KLHL41 KLHL42 KLHL5 KLHL6 KLHL7 KLHL8 KLHL9 KMT2A KMT2B KMT2C KMT2D LMO7 LNX1 LNX2 LONRF1 LONRF2 LONRF3 LRR1 LRRC41 LRSAM1 LTN1 LZTR1 MAP3K1 MARCHF1 MARCHF11 MARCHF2 MARCHF3 MARCHF4 MARCHF5 MARCHF6 MARCHF7 MARCHF8 MARCHF9 MDM2 MDM4 MEX3B MEX3C MGRN1 MIB1 MID1 MID2 MKRN1 MKRN2 MKRN3 MNAT1 MOCS3 MSL2 MTF2 MUL1 MYCBP2 MYLIP MYNN MYSM1 NACC1 NAE1 NEDD4 NEDD4L NEDD8 NEURL1 NEURL1B NFX1 NHLRC1 NOSIP NSD1 NSD2 NSMCE1 NSMCE2 NUB1 OTUB1 OTUB2 OTUD3 OTUD5 OTUD6A OTUD6B OTUD7A OTUD7B OTULIN PATZ1 PCGF1 PCGF2 PCGF3 PDZRN3 PDZRN4 PELI1 PELI2 PEX10 PEX12 PEX2 PHF1 PHF10 PHF14 PHF2 PHF21A PHF8 PHIP PIAS1 PIAS2 PIAS3 PIAS4 PJA1 PJA2 PML POMP PPIL2 PRKN PRPF19 PSMA1 PSMA3 PSMA4 PSMA5 PSMA7 PSMA8 PSMB1 PSMB2 PSMB3 PSMB4 PSMB5 PSMB6 PSMB7 PSMB8 PSMC2 PSMC3 PSMC4 PSMC5 PSMC6 PSMD1 PSMD11 PSMD12 PSMD13 PSMD14 PSMD2 PSMD3 PSMD4 PSMD6 PSMD7 PSMD8 PSME2 PSME3 PSMF1 RAB40A RAB40B RAB40C RAD18 RAD51 RAG1 RANBP2 RBBP6 RBCK1 RBX1 RC3H1 RC3H2 RCBTB1 RCBTB2 RCHY1 RFPL4AL1 RFWD3 RGPD3 RHOBTB1 RHOBTB2 RHOBTB3 RING1 RLIM RMND5A RMND5B RNF10 RNF103 RNF11 RNF111 RNF113A RNF113B RNF115 RNF121 RNF122 RNF123 RNF125 RNF126 RNF128 RNF13 RNF130 RNF133 RNF135 RNF138 RNF139 RNF14 RNF141 RNF144A RNF144B RNF145 RNF146 RNF148 RNF149 RNF150 RNF151 RNF152 RNF157 RNF166 RNF167 RNF168 RNF169 RNF170 RNF180 RNF181 RNF182 RNF183 RNF185 RNF186 RNF187 RNF19A RNF19B RNF2 RNF20 RNF212 RNF213 RNF214 RNF215 RNF216 RNF217 RNF220 RNF223 RNF24 RNF25 RNF26 RNF32 RNF34 RNF38 RNF39 RNF4 RNF40 RNF41 RNF43 RNF44 RNF5 RNF6 RNF7 RNF8 RSPRY1 SAE1 SART1 SENP1 SENP2 SENP5 SENP6 SENP7 SENP8 SH3RF1 SH3RF2 SHPRH SIAH2 SKP1 SKP2 SMURF1 SMURF2 SOCS2 SOCS3 SOCS5 SOCS6 SOCS7 SPOP SPOPL SPSB1 SPSB2 SPSB4 STAMBP STAMBPL1 STUB1 SUMO1 SUMO2 SUMO3 SYVN1 TNFAIP1 TNFAIP3 TOLLIP TOPORS TRAF2 TRAF3 TRAF4 TRAF5 TRAF6 TRAF7 TRAIP TRIM10 TRIM11 TRIM14 TRIM15 TRIM17 TRIM2 TRIM21 TRIM22 TRIM23 TRIM24 TRIM25 TRIM26 TRIM27 TRIM28 TRIM29 TRIM3 TRIM31 TRIM32 TRIM33 TRIM35 TRIM36 TRIM37 TRIM38 TRIM4 TRIM40 TRIM41 TRIM43 TRIM44 TRIM45 TRIM46 TRIM47 TRIM48 TRIM49 TRIM5 TRIM51 TRIM52 TRIM54 TRIM55 TRIM56 TRIM58 TRIM6 TRIM60 TRIM62 TRIM63 TRIM64 TRIM65 TRIM66 TRIM67 TRIM68 TRIM69 TRIM7 TRIM74 TRIM8 TRIM9 TRIML1 TRIP12 TRPC4AP TSPAN17 TTC3 UBA1 UBA2 UBA3 UBA5 UBA6 UBA7 UBAC1 UBB UBC UBE2A UBE2B UBE2C UBE2D1 UBE2D2 UBE2D3 UBE2D4 UBE2E1 UBE2E2 UBE2E3 UBE2G1 UBE2G2 UBE2J1 UBE2J2 UBE2K UBE2L6 UBE2M UBE2N UBE2NL UBE2O UBE2Q1 UBE2Q2 UBE2R2 UBE2S UBE2T UBE2U UBE2V2 UBE2W UBE2Z UBE3A UBE3B UBE3C UBE3D UBE4A UBE4B UBOX5 UBR1 UBR2 UBR3 UBR4 UBR5 UBR7 UBTD1 UBXN7 UCHL1 UCHL3 UCHL5 UFC1 UFM1 UHRF1 UHRF2 UNKL URM1 USP1 USP10 USP11 USP12 USP13 USP14 USP15 USP16 USP17L2 USP18 USP19 USP2 USP20 USP21 USP22 USP24 USP25 USP26 USP28 USP29 USP3 USP30 USP31 USP32 USP33 USP34 USP35 USP36 USP37 USP38 USP39 USP4 USP40 USP42 USP43 USP44 USP45 USP46 USP47 USP48 USP49 USP5 USP51 USP6 USP7 USP8 USP9X USP9Y VCPIP1 VHL WDR24 WDR59 WDSUB1 WDTC1 WSB1 WSB2 WWP1 WWP2 XIAP ZBTB1 ZBTB11 ZBTB12 ZBTB14 ZBTB16 ZBTB17 ZBTB18 ZBTB2 ZBTB20 ZBTB21 ZBTB22 ZBTB25 ZBTB26 ZBTB3 ZBTB32 ZBTB33 ZBTB34 ZBTB37 ZBTB38 ZBTB39 ZBTB4 ZBTB40 ZBTB41 ZBTB43 ZBTB44 ZBTB45 ZBTB46 ZBTB47 ZBTB48 ZBTB49 ZBTB5 ZBTB6 ZBTB7B ZC3HC1 ZER1 ZFAND4 ZFTRAF1 ZMIZ1 ZMIZ2 ZNRF1 ZNRF2 ZNRF3 ZNRF4 ZRANB1 ZYG11A ZYG11B
